Paper: PMC7925689 (part 6 of 7)
Source: Rummagene, which extracts columns of genes from supplementary tables. Genes are given as human symbols even where the study used another organism, and not in the table's order.

Column: 41467_2021_21687_MOESM10_ESM.xlsx-A_HIF1A-Unnamed_8; 41467_2021_21687_MOESM10_ESM.xlsx-B_VHL-Unnamed_8
Caption: highlighted in red. * denotes significant correlations (FDR < 10%) — see Supplementary Data **7**  Supplementary Data 7
Genes (421): ACAP1, ADAMTS13, ADAMTS16, ADM, AHNAK, AK4, AK7, AKAP12, ALDH8A1, ALDOA, ALDOC, ALKBH5, ALOXE3, ALPK1, ANGPTL4, ANKRA2, ANKRD12, ANKRD37, ANKZF1, ANO6, APAF1, ARFGEF3, ARHGAP45, ARHGEF37, ARID3A, ARID3B, ARLN, ARRDC3, ASPH, ATP7A, AUH, AVPI1, B3GNT4, BACH2, BBX, BCKDHA, BCKDK, BCL10, BFSP1, BHLHE40, BHLHE41, BIRC3, BNIP3, BNIP3L, BTG1, C1GALT1, C8orf58, CAST, CCDC110, CCDC28A, CCNG2, CD109, CDA, CDCP1, CDH1, CDK19, CELF5, CEP250, CEP44, CFAP96, CHD2, CITED2, CLK3, CLMN, CNTRL, COL13A1, COL1A1, CRKL, CSRNP1, CSRP2, CUL4B, DARS1, DBP, DCBLD1, DDIT4, DDR2, DDX50, DEPTOR, DHRS3, DHX32, DHX40, DIPK2A, DNHD1, DNTTIP1, DORIP1, DOT1L, DPCD, DPYSL4, DYNC2I1, EFEMP2, EFHD2, EFNA3, EGLN1, EGLN3, ELF3, ELL, ENO1, ENO2, ERO1A, ERRFI1, ESYT2, ETS1, EXPH5, FA2H, FAM110C, FAM117B, FAM162A, FAM216A, FANK1, FBXL20, FBXO32, FBXO42, FBXO8, FCHO2, FEM1C, FGD6, FHIP1A, FKBP15, FOSL2, FOXL1, FOXN3, FOXO3, GABARAPL1, GAPDH, GARRE1, GBE1, GDPGP1, GIPR, GJA3, GLRX, GOLGA1, GPI, GPR137B, GPR155, GPR160, GPRC5A, GPRC5C, GSE1, GTPBP1, GYS1, HBP1, HELB, HELZ, HERC3, HES1, HILPDA, HIVEP2, HK1, HK2, HMGCL, HYAL3, ICAM5, IFT70A, IL1RAP, INSIG1, INSIG2, INSR, INTS13, INTS6L, IRF2BP2, IRS2, JMY, KCMF1, KCTD11, KDM3A, KDM4B, KDM4C, KDM5B, KDM6B, KIAA1217, KIAA2013, KLF9, KLHL24, KMT2E, LANCL3, LDHA, LGALS8, LMBRD2, LMLN, LMNTD2, LNPK, LOXL2, LPIN2, LRP2BP, LRRC27, LTBP3, MACO1, MAFF, MAFK, MANBA, MAP2K1, MAP3K2, MAPK7, MARCKS, MATCAP1, MB21D2, MBNL2, MEAK7, MEF2C, MEGF6, MIDEAS, MIMS1, MINDY2, MKNK2, MNMIP1, MNT, MOB3A, MPI, MTHFR, MXD1, MXI1, MYADM, MYO1E, NAB2, NAMPT, NARF, NAT16, NBR1, NCKIPSD, NDRG1, NEBL, NEDD4L, NEDD9, NEMP1, NEURL1, NFIL3, NFKB2, NGLY1, NHS, NIBAN2, NOD2, NPEPPS, NR1D1, NR2F2, NREP, NUDT13, ODAD1, OPTN, OSMR, OTUD1, OXSM, OXSR1, P4HA1, PAIP2B, PAM, PAQR5, PARP16, PCED1B, PCMTD1, PDCD4, PDGFB, PDK1, PDK3, PELI2, PER1, PER2, PFKFB3, PFKFB4, PFKL, PFKP, PGAM1, PGK1, PGM1, PHF3, PHLPP1, PIGA, PINK1, PKD1, PKM, PLEKHM3, PLIN2, PLOD1, PLOD2, PLS3, PLXNA3, PNRC1, POFUT4, POLI, PPP1R13L, PPP1R3B, PPP1R3E, PPP2R5B, PRSS53, PRX, PTCH1, PTPRH, PTPRM, PTPRR, QSOX1, RAB11FIP5, RAB20, RAB3A, RAB40C, RARA, RASSF7, RBM43, RBPJ, RCOR2, RHCE, RHPN2, RIC1, RICTOR, RIMKLA, RIOK3, RIPK4, RLF, RNASE4, RND3, RNF122, RNF19A, RNF217, RNF223, RNF24, RNMT, RRAGD, RSBN1, RSPH3, RSRP1, RXRB, S100A10, SAMTOR, SAP30, SAV1, SBF2, SCARB1, SEC14L2, SEC61G, SEMA4B, SERINC1, SERPINE1, SERTAD2, SFXN3, SGSM2, SH3GL3, SHB, SIAH2, SLC12A6, SLC16A3, SLC1A1, SLC25A36, SLC2A1, SLC2A12, SLC2A3, SLC35E1, SLC36A4, SLC45A1, SLC6A6, SLCO1B3, SMAD3, SMAD9, SMAP1, SMAP2, SNAPC3, SNX33, SPICE1, SPRY1, STARD4, STC2, SUN1, TBC1D8B, TCP11L2, TEC, TES, TESK2, THSD1, TIPARP, TLE6, TMCC1, TMEM123, TMEM144, TMEM145, TMEM45A, TMEM87B, TMF1, TNFAIP8, TNFRSF10D, TNIP1, TNXB, TPD52, TPI1, TRIM8, TUFT1, UACA, UAP1, UFSP2, UGP2, ULK1, UNC5CL, UPRT, USP28, VEGFA, VGLL4, VKORC1, WASF2, WASHC3, WDR26, WDR45B, WDR54, WFDC3, WSB1, XPNPEP1, YEATS2, ZBTB1, ZBTB21, ZBTB25, ZBTB44, ZC3H6, ZC3HAV1L, ZDBF2, ZMYM2, ZNF160, ZNF185, ZNF292, ZNF395, ZNF511, ZNF608, ZNF654, ZNF84, ZSWIM4, ZSWIM5, ZSWIM6

Column: 41467_2021_21687_MOESM10_ESM.xlsx-C_DDIT4-Unnamed_8
Caption: highlighted in red. * denotes significant correlations (FDR < 10%) — see Supplementary Data **7**  Supplementary Data 7
Genes (420): ACAP1, ADAMTS13, ADAMTS16, ADM, AHNAK, AK4, AK7, AKAP12, ALDH8A1, ALDOA, ALDOC, ALKBH5, ALOXE3, ALPK1, ANGPTL4, ANKRA2, ANKRD12, ANKRD37, ANKZF1, ANO6, APAF1, ARFGEF3, ARHGAP45, ARHGEF37, ARID3A, ARID3B, ARLN, ARRDC3, ASPH, ATP7A, AUH, AVPI1, B3GNT4, BACH2, BBX, BCKDHA, BCKDK, BCL10, BFSP1, BHLHE40, BHLHE41, BIRC3, BNIP3, BNIP3L, BTG1, C1GALT1, C8orf58, CAST, CCDC110, CCDC28A, CCNG2, CD109, CDA, CDCP1, CDH1, CDK19, CELF5, CEP250, CEP44, CFAP96, CHD2, CITED2, CLK3, CLMN, CNTRL, COL13A1, COL1A1, CRKL, CSRNP1, CSRP2, CUL4B, DARS1, DBP, DCBLD1, DDR2, DDX50, DEPTOR, DHRS3, DHX32, DHX40, DIPK2A, DNHD1, DNTTIP1, DORIP1, DOT1L, DPCD, DPYSL4, DYNC2I1, EFEMP2, EFHD2, EFNA3, EGLN1, EGLN3, ELF3, ELL, ENO1, ENO2, ERO1A, ERRFI1, ESYT2, ETS1, EXPH5, FA2H, FAM110C, FAM117B, FAM162A, FAM216A, FANK1, FBXL20, FBXO32, FBXO42, FBXO8, FCHO2, FEM1C, FGD6, FHIP1A, FKBP15, FOSL2, FOXL1, FOXN3, FOXO3, GABARAPL1, GAPDH, GARRE1, GBE1, GDPGP1, GIPR, GJA3, GLRX, GOLGA1, GPI, GPR137B, GPR155, GPR160, GPRC5A, GPRC5C, GSE1, GTPBP1, GYS1, HBP1, HELB, HELZ, HERC3, HES1, HILPDA, HIVEP2, HK1, HK2, HMGCL, HYAL3, ICAM5, IFT70A, IL1RAP, INSIG1, INSIG2, INSR, INTS13, INTS6L, IRF2BP2, IRS2, JMY, KCMF1, KCTD11, KDM3A, KDM4B, KDM4C, KDM5B, KDM6B, KIAA1217, KIAA2013, KLF9, KLHL24, KMT2E, LANCL3, LDHA, LGALS8, LMBRD2, LMLN, LMNTD2, LNPK, LOXL2, LPIN2, LRP2BP, LRRC27, LTBP3, MACO1, MAFF, MAFK, MANBA, MAP2K1, MAP3K2, MAPK7, MARCKS, MATCAP1, MB21D2, MBNL2, MEAK7, MEF2C, MEGF6, MIDEAS, MIMS1, MINDY2, MKNK2, MNMIP1, MNT, MOB3A, MPI, MTHFR, MXD1, MXI1, MYADM, MYO1E, NAB2, NAMPT, NARF, NAT16, NBR1, NCKIPSD, NDRG1, NEBL, NEDD4L, NEDD9, NEMP1, NEURL1, NFIL3, NFKB2, NGLY1, NHS, NIBAN2, NOD2, NPEPPS, NR1D1, NR2F2, NREP, NUDT13, ODAD1, OPTN, OSMR, OTUD1, OXSM, OXSR1, P4HA1, PAIP2B, PAM, PAQR5, PARP16, PCED1B, PCMTD1, PDCD4, PDGFB, PDK1, PDK3, PELI2, PER1, PER2, PFKFB3, PFKFB4, PFKL, PFKP, PGAM1, PGK1, PGM1, PHF3, PHLPP1, PIGA, PINK1, PKD1, PKM, PLEKHM3, PLIN2, PLOD1, PLOD2, PLS3, PLXNA3, PNRC1, POFUT4, POLI, PPP1R13L, PPP1R3B, PPP1R3E, PPP2R5B, PRSS53, PRX, PTCH1, PTPRH, PTPRM, PTPRR, QSOX1, RAB11FIP5, RAB20, RAB3A, RAB40C, RARA, RASSF7, RBM43, RBPJ, RCOR2, RHCE, RHPN2, RIC1, RICTOR, RIMKLA, RIOK3, RIPK4, RLF, RNASE4, RND3, RNF122, RNF19A, RNF217, RNF223, RNF24, RNMT, RRAGD, RSBN1, RSPH3, RSRP1, RXRB, S100A10, SAMTOR, SAP30, SAV1, SBF2, SCARB1, SEC14L2, SEC61G, SEMA4B, SERINC1, SERPINE1, SERTAD2, SFXN3, SGSM2, SH3GL3, SHB, SIAH2, SLC12A6, SLC16A3, SLC1A1, SLC25A36, SLC2A1, SLC2A12, SLC2A3, SLC35E1, SLC36A4, SLC45A1, SLC6A6, SLCO1B3, SMAD3, SMAD9, SMAP1, SMAP2, SNAPC3, SNX33, SPICE1, SPRY1, STARD4, STC2, SUN1, TBC1D8B, TCP11L2, TEC, TES, TESK2, THSD1, TIPARP, TLE6, TMCC1, TMEM123, TMEM144, TMEM145, TMEM45A, TMEM87B, TMF1, TNFAIP8, TNFRSF10D, TNIP1, TNXB, TPD52, TPI1, TRIM8, TUFT1, UACA, UAP1, UFSP2, UGP2, ULK1, UNC5CL, UPRT, USP28, VEGFA, VGLL4, VKORC1, WASF2, WASHC3, WDR26, WDR45B, WDR54, WFDC3, WSB1, XPNPEP1, YEATS2, ZBTB1, ZBTB21, ZBTB25, ZBTB44, ZC3H6, ZC3HAV1L, ZDBF2, ZMYM2, ZNF160, ZNF185, ZNF292, ZNF395, ZNF511, ZNF608, ZNF654, ZNF84, ZSWIM4, ZSWIM5, ZSWIM6

Column: 41467_2021_21687_MOESM6_ESM.xlsx-A_HCT116_peaks-Unnamed_8
Caption: acute activation and repression, and HIF1A chromatin binding as measured by ChIP-seq (Supplementary Data **3**)  Supplementary Data 3
Genes (1648): AAAS, AADACL4, ABCA5, ABCA8, ABCB10, ABCB4, ABCB6, ABCC1, ABCC4, ABCD3, ABCF1, ABHD15, ABLIM2, ABT1, ABTB2, ACAD9, ACADM, ACBD6, ACHE, ACOT11, ACSF3, ACSM6, ACTR1B, ACTR2, ACTR3B, ACVR1B, ADAM15, ADAM17, ADAM19, ADAMTS2, ADAMTSL2, ADAR, ADCY5, ADCY9, ADGRE1, ADGRG6, ADGRL1, ADH1A, ADPRS, ADRA2C, ADSL, AFF4, AGAP1, AGGF1, AGL, AGRN, AGTPBP1, AHDC1, AHNAK, AIF1L, AK4, AK7, AKAP1, AKAP10, AKAP12, AKAP9, AKIRIN2, ALCAM, ALDH18A1, ALDOA, ALDOC, ALG13, ALG3, ALKBH5, ALPP, AMD1, AMDHD2, AMIGO1, ANAPC5, ANGPT1, ANGPT2, ANGPTL2, ANGPTL4, ANKDD1B, ANKRD13D, ANKRD37, ANKRD9, ANKS1B, ANO1, ANO8, ANP32A, ANXA10, ANXA2, ANXA5, ANXA7, AOX1, AP1S3, AP3M2, AP4E1, APEH, APLP1, APOL6, AQP8, ARHGAP12, ARHGAP22, ARHGAP23, ARHGAP27, ARHGAP40, ARHGAP5, ARHGEF10, ARHGEF10L, ARHGEF16, ARHGEF33, ARHGEF37, ARID1B, ARID2, ARID3A, ARID3B, ARK2C, ARL4A, ARL8B, ASAP1, ASIC1, ASPH, ASXL2, ATG10, ATG101, ATG16L1, ATG5, ATL2, ATP6V0D1, ATP9A, ATR, ATRN, ATXN2, ATXN7L1, ATXN7L2, AVPI1, AXIN2, AXL, B3GAT3, BAIAP2L2, BARHL1, BATF3, BBLN, BBX, BCAS4, BCKDHB, BCKDK, BCL11B, BCLAF1, BEND7, BHLHE41, BIN1, BIRC3, BIRC5, BLNK, BLOC1S4, BNIP3, BOD1, BOD1L2, BPHL, BPTF, BRD1, BRSK2, BTRC, C10orf120, C11orf24, C12orf57, C17orf58, C17orf75, C1QL1, C1QL4, C1orf21, C1orf52, C2CD5, C2orf42, C3orf70, C5orf24, C6orf47, C8orf58, CA3, CABCOCO1, CABIN1, CACTIN, CACUL1, CALB1, CALCOCO1, CALD1, CAND1, CANX, CAPZA2, CAPZB, CARNMT1, CARS1, CAST, CASZ1, CATSPERG, CAV2, CAVIN2, CBFB, CCDC107, CCDC110, CCDC124, CCDC39, CCDC85C, CCDC86, CCDC88C, CCDC9, CCDC90B, CCN1, CCN2, CCN4, CCNE1, CCNG2, CCNI, CCNL1, CCNP, CCSAP, CCT4, CD200R1L, CD247, CDC16, CDC73, CDCA7, CDCA7L, CDCA8, CDH1, CDH3, CDK2AP2, CDK5R1, CDK7, CDS1, CELF1, CENPW, CEP135, CEP170B, CEP350, CERS6, CES4A, CFAP20, CFAP251, CFAP36, CFDP1, CHAF1B, CHCHD1, CHD1L, CHD9, CHMP2A, CHMP2B, CHMP6, CHRAC1, CIPC, CITED2, CLCF1, CLCNKA, CLCNKB, CLEC19A, CLIP4, CLK2, CLK3, CLK4, CLMP, CLPB, CLPTM1, CLPX, CLSTN1, CNOT10, CNOT4, CNOT8, CNPY2, COA6, COIL, COL13A1, COL3A1, COL6A3, COLGALT1, COMMD7, COMTD1, COPB1, COPS6, COQ2, COQ5, CORO1C, COX20, COX5A, COX6C, CP, CPN1, CPNE5, CPOX, CPT1A, CRABP2, CRB2, CREB3L2, CREG1, CRISPLD1, CRKL, CROCC, CRPPA, CSNK2A2, CTCF, CTDSP1, CTNNB1, CTSH, CTTN, CUTA, CUX1, CUZD1, CYB561, CYB5R4, CYP1B1, CYP3A4, CYREN, CYRIB, CYTH3, DAG1, DAP, DBN1, DBNL, DBR1, DCAF1, DCAF11, DCAF5, DCBLD1, DCBLD2, DCDC2C, DCK, DCLK2, DCP1A, DCUN1D4, DCUN1D5, DDIT4, DDX47, DDX50, DDX59, DDX60L, DELE1, DENND1A, DENND4B, DENR, DEPTOR, DERA, DERL1, DESI2, DET1, DHDDS, DHRS13, DHRS3, DIS3L2, DKC1, DLEC1, DLGAP4, DMAP1, DMTF1, DMTN, DNAH1, DNAH7, DNAJB2, DNAJB4, DNAJC13, DNAJC2, DNAJC4, DNM3, DNMBP, DOCK6, DOK7, DORIP1, DOT1L, DPP9, DPY19L1, DPY19L4, DPYSL2, DPYSL3, DRC5, DSC3, DSP, DTD1, DTNB, DTNBP1, DTWD2, DUS1L, DUS3L, DUSP14, DUSP22, DUSP7, DYNC1LI1, DYRK4, E2F6, EBAG9, EBF2, EDAR, EDEM1, EDF1, EDN2, EEF1AKMT2, EEF2K, EFHD2, EGLN1, EGLN3, EGR1, EHHADH, EI24, EIF2D, EIF3B, EIF3G, EIF4A1, EIF4A3, EIF4EBP1, EIF4G3, EIF4H, ELAC1, ELAVL1, ELAVL3, ELF2, ELF3, ELN, EMC2, EMD, EML1, ENC1, ENDOG, ENKUR, ENO1, ENO2, ENO3, ENOSF1, ENPP2, ENTPD4, EOMES, EPAS1, EPB41, EPHB2, EPN1, EPOP, EPRS1, EPS15L1, ERCC1, ERI1, ERLIN1, ERO1A, ESCO1, ESR1, ESRP2, ESYT1, ESYT2, ETNPPL, ETV3, ETV6, EXD2, EXOC4, EXOSC6, EYA1, FAAH2, FABP12, FABP2, FAM110C, FAM117B, FAM120B, FAM131C, FAM149A, FAM168A, FAM168B, FAM174C, FAM177A1, FAM20C, FAM234B, FAM25A, FAM3C, FAM78B, FANK1, FASTK, FBL, FBLN2, FBRSL1, FBXL12, FBXL20, FBXO11, FBXO41, FBXO42, FBXW11, FBXW4, FBXW8, FCHO2, FCSK, FDX1, FEM1C, FER1L6, FGFBP3, FGFR3, FHL2, FHL5, FHOD3, FIGNL1, FITM2, FLOT1, FMNL3, FNBP4, FNDC4, FNTB, FOSL1, FOXA3, FOXJ3, FOXK1, FOXO3, FOXP1, FOXRED2, FPGS, FRAT2, FRMD8, FRS2, FZD5, FZD7, GAA, GABARAP, GABRR1, GADD45B, GALK2, GALNT2, GANAB, GAPDH, GATB, GBE1, GBX1, GCA, GCNT1, GEMIN5, GEMIN7, GEMIN8, GFER, GFPT1, GFPT2, GGACT, GHRH, GJA3, GK5, GLB1L2, GLRX2, GLTP, GMCL1, GMPR, GNA12, GNAI1, GNAI3, GNAQ, GNAS, GNB2, GNE, GNG3, GNS, GOLGA1, GOLGA3, GOLGA5, GOLGA8A, GORASP2, GPD2, GPHN, GPR155, GPR157, GPR160, GPR161, GPR37L1, GPRC5A, GRAP, GRAPL, GREB1L, GRHL3, GRHPR, GRIK4, GRIN3B, GRK7, GRM1, GRM4, GRPEL1, GRPEL2, GSPT1, GSR, GTF2I, GTF2IRD2, GTF2IRD2B, GTF3C3, GTPBP10, GTPBP2, GUCY1A2, H2AX, HACD1, HAPSTR1, HAS3, HASPIN, HBEGF, HECTD4, HELT, HERC3, HERC4, HES1, HEXIM2, HHAT, HILPDA, HIP1, HIPK3, HIVEP1, HK2, HLA-A, HMGA1, HMGA2, HMGCL, HMGN4, HNRNPA3, HNRNPAB, HNRNPD, HNRNPR, HNRNPU, HOOK2, HOXB9, HOXD8, HPCAL1, HPCAL4, HPRT1, HPS6, HRH1, HS3ST1, HS6ST1, HSPA9, HUS1, ICAM3, ICAM5, ICOSLG, IDE, IER3IP1, IER5, IFITM10, IFNLR1, IFT56, IFT70A, IGF1R, IGF2BP2, IKZF2, IL10RA, IL12A, IL12RB2, IL17RD, IL3, IMMP2L, IMMT, INCENP, ING5, INHBB, INPP5D, INPP5E, INSR, INTS1, INTS2, IPO13, IPO4, IPPK, IQCE, IQGAP1, IRAG1, IRAK3, IRF2BP2, IRF2BPL, IRS1, ISCA1, ISG20, ITGA6, ITPKA, ITPRID2, JADE1, JAK1, JMJD8, JMY, JUNB, JUND, KAT6B, KAZN, KBTBD12, KCMF1, KCNA2, KCNE4, KCNJ12, KCNK6, KCNV1, KCTD11, KCTD18, KCTD3, KCTD5, KDELR2, KDF1, KDM1A, KDM3A, KDM3B, KDM4B, KDM4C, KDM5A, KDM5B, KDSR, KHDRBS1, KHDRBS3, KIAA1549, KIAA1614, KIAA1958, KIF21A, KIF22, KIFC1, KIFC3, KIRREL1, KLC1, KLF10, KLF13, KLF16, KLF9, KLHDC3, KLHL23, KLHL8, KMT2A, KMT2B, KMT5B, KPNA1, KPNA4, KPNA5, KPNB1, KRABD2, KRABD3, KRAS, KRCC1, KREMEN2, KRR1, KRT19, KRT2, KRT80, L3MBTL2, LAMC3, LAMP1, LAMTOR3, LARP1, LASP1, LBR, LCK, LCORL, LDHA, LEP, LGALS3, LGR6, LHFPL7, LHX2, LIF, LIMK1, LIPG, LITAF, LLGL2, LMO2, LNPK, LOC728743, LONP2, LPIN3, LRP6, LRRC1, LRRC20, LRRC37A3, LRRC47, LRTM2, LSG1, LSR, LTBP3, LTO1, LUC7L2, LYSMD3, LZTS3, MAB21L2, MACO1, MACROD1, MAFF, MAGEB17, MAGI1, MAK16, MAL2, MALL, MAML3, MANSC1, MAP2K1, MAP2K2, MAP3K12, MAP4, MAP4K2, MAP4K5, MARCHF6, MARVELD1, MATR3, MAX, MAZ, MBD3, MCF2L, MCF2L2, MCM3, MCMBP, MDC1, MDGA1, MDP1, MED15, MED26, MED30, MEMO1, MET, METAP1, METAP1D, METAP2, METTL22, MEX3B, MFAP1, MICAL2, MIDN, MKRN2, MLH3, MLLT1, MLXIP, MMP15, MMP17, MMP24OS, MNMIP1, MOB4, MPC1, MPI, MRAS, MROH5, MRPL17, MRPL24, MRPL39, MRPS10, MRPS31, MSH6, MSL2, MST1R, MSX1, MSX2, MT1X, MTARC1, MTCH1, MTCH2, MTCL1, MTDH, MTF2, MTFP1, MTHFD1L, MTHFS, MTIF2, MTIF3, MTMR14, MTNR1B, MTUS1, MUC1, MUC20, MXI1, MXRA8, MYBL1, MYL6B, MYO15A, MYO1B, MYO5B, MYO7A, MYPOP, MYT1, N4BP3, NAA25, NAA35, NAA40, NACC2, NADSYN1, NAF1, NAGLU, NAMPT, NARF, NASP, NAT10, NBEAL1, NBN, NBPF9, NCBP2, NCKIPSD, NCLN, NCOA5, NCOR2, NDC1, NDUFA10, NDUFAF4, NDUFS7, NEBL, NEGR1, NEK6, NEK7, NEU3, NEUROG1, NFASC, NFE2L2, NFIA, NFIL3, NFRKB, NFYA, NHSL1, NIBAN2, NICOL1, NIPA2, NIPAL2, NKD2, NME9, NMRAL1, NOCT, NOD1, NOG, NOL7, NOLC1, NOM1, NOP53, NOXO1, NPHP4, NPS, NPTX2, NR1D1, NR2F6, NRAS, NRF1, NRP1, NSG1, NT5C, NT5DC2, NT5E, NTMT1, NUCB2, NUDT18, NUDT9, NUMB, NUP58, NUP98, NUPR1, NXN, NYAP1, OAZ2, ODAD1, ODF2L, OLA1, OLFML2B, ONECUT3, OPA1, ORAI2, OSBPL1A, OTUD7A, OTX1, OXSR1, P4HA1, P4HA2, P4HB, PABPC1, PAFAH1B2, PAFAH2, PAIP1, PAIP2, PAQR5, PARD6B, PARN, PARP16, PARP2, PATJ, PATL1, PAX2, PAX7, PBOV1, PCBP4, PCDH1, PCDHB4, PCIF1, PCM1, PCSK1, PCSK5, PDCD4, PDCD5, PDE7A, PDGFB, PDHB, PDIA5, PDIA6, PDK1, PDK3, PDP1, PDPR, PDS5B, PEBP1, PEMT, PER1, PEX26, PFKL, PFKP, PFN1, PGAM1, PGK1, PHETA1, PHF1, PHIP, PHKA1, PHLDB2, PHLPP1, PHPT1, PHYKPL, PI4K2B, PIAS3, PIGA, PIGH, PIM1, PKIB, PKM, PKP1, PKP3, PLA2G12A, PLAGL1, PLBD2, PLCD4, PLCG2, PLD6, PLEKHB2, PLEKHF2, PLEKHG5, PLEKHH1, PLEKHN1, PLIN2, PLPPR1, PLXNA3, PM20D2, PNLDC1, PNLIPRP3, PNMA1, PNPLA8, PNRC1, PODXL, POFUT4, POGK, POGZ, POLA2, POLDIP3, POLI, POLR3B, POLRMT, POM121C, POMT1, POU3F2, PPFIA1, PPFIA4, PPIB, PPM1E, PPP1CB, PPP1R21, PPP1R3B, PPP1R3E, PPP1R3G, PPP1R42, PPP1R8, PPP1R9B, PPP2R1A, PPP3CC, PPP3R1, PPP4R3A, PPP4R3B, PPP5C, PRDM5, PRDM6, PRDX1, PRDX2, PRDX4, PREB, PRELID2, PREP, PREX1, PRF1, PRICKLE3, PRIMA1, PRKAB1, PRKACB, PRKAG1, PRKCH, PRKCZ, PRMT1, PROC, PRPF18, PRPS1, PRR22, PRRT1, PRSS8, PSD2, PSEN2, PSMD14, PTBP1, PTGER4, PTGES3, PTGIS, PTGS1, PTMA, PTP4A1, PTP4A2, PTP4A3, PTPN21, PTPN3, PTPRB, PTPRF, PTPRJ, PTTG1IP, PUF60, PUM2, PWWP2A, PXDN, PXK, QTMAN, R3HCC1L, R3HDM2, RAB17, RAB18, RAB20, RAB33B, RAB35, RAB38, RAB43, RAB44, RAB5B, RAB6A, RABAC1, RABGGTA, RABIF, RAC1, RAD50, RAF1, RALGDS, RAN, RANBP6, RAP1GAP, RAP2B, RAPGEF3, RAPGEF6, RAPH1, RARG, RASA1, RASIP1, RAVER1, RBIS, RBL1, RBM15B, RBM17, RBM20, RBM24, RBM28, RBM4, RBM43, RBM45, RBPJ, RBX1, RCC1, RCC2, RCCD1, RCOR1, RCOR2, RCOR3, RDH11, REEP1, REEP5, RELT, REV1, REXO4, RFC5, RFX1, RGL2, RGS4, RHEB, RHOBTB2, RHPN2, RIF1, RILPL1, RIMKLA, RIPK4, RLF, RNASET2, RND3, RNF126, RNF152, RNF181, RNF187, RNF43, RNPEP, ROR1, RPF2, RPL10, RPL23A, RPL3, RPL7L1, RRAGD, RRM1, RSAD1, RSBN1, RSPH3, RTBDN, RTKN, RTTN, RUFY2, RUNDC3B, S100A11, S100A2, SAAL1, SACK1E, SAG, SALL3, SAMD1, SAMTOR, SAP30, SAXO6, SBSPON, SCARB1, SCD, SCGN, SCLY, SCN11A, SCRIB, SDE2, SDHAF3, SDK1, SEC13, SELENOT, SEMA3B, SEMA3G, SEMA4B, SEMA4D, SERGEF, SERTAD1, SERTAD2, SET, SETD6, SF3B2, SFPQ, SFR1, SFSWAP, SFT2D3, SFXN1, SFXN5, SGIP1, SGSM1, SH2B2, SH2D4A, SH3BGRL3, SH3BP4, SH3D19, SH3PXD2A, SHCBP1L, SHH, SHISAL1, SIAH2, SIGMAR1, SIX4, SKA1, SKIC8, SKIL, SLBP, SLC12A9, SLC14A1, SLC16A10, SLC16A3, SLC17A5, SLC18A2, SLC19A1, SLC1A1, SLC23A3, SLC25A13, SLC25A36, SLC25A37, SLC28A1, SLC29A1, SLC29A3, SLC29A4, SLC2A11, SLC2A3, SLC35E1, SLC35E3, SLC35F5, SLC35G1, SLC39A13, SLC39A14, SLC39A8, SLC41A1, SLC43A3, SLC60A2, SLC6A16, SLC6A19, SLC6A6, SLC6A7, SLC71A1, SLC7A5, SLC9B1, SLCO1B3, SLIT1, SLN, SMAD1, SMAD3, SMAD6, SMAD7, SMAP1, SMAP2, SMARCA5, SMARCC1, SMARCD1, SMC3, SMG9, SMIM26, SMIM29, SMIM45, SMKR1, SMS, SMURF2, SMYD2, SMYD3, SNAPC1, SNAPC3, SNAPIN, SND1, SNED1, SNRPE, SNX15, SNX16, SNX3, SNX9, SORCS3, SORL1, SOX10, SOX4, SP3, SPAST, SPATA24, SPATA7, SPATS2, SPICE1, SPMIP3, SPNS2, SPRED1, SPRING1, SPRY1, SPRYD4, SPRYD7, SPSB1, SPTB, SRA1, SRBD1, SRCAP, SRD5A3, SRFBP1, SRI, SRP72, SRP9, SRRT, SRSF1, SRSF3, SRSF4, SRSF6, SRSF7, SSR1, SSU72, SSX2IP, ST14, ST3GAL2, ST6GALNAC4, STARD10, STAT1, STAT3, STAT4, STBD1, STC2, STK11, STK17A, STK24, STK32C, STK38, STK38L, STK39, STN1, STRN, STX11, STXBP2, SULF1, SUN1, SUN2, SUPT4H1, SUPT5H, SURF6, SYCE2, SYDE1, SYMPK, SYNCRIP, SYNJ2, SYT5, SYT7, SZRD1, TACC1, TAF15, TAF9B, TANC2, TARBP2, TARS3, TASOR, TATDN2, TBC1D13, TBC1D15, TBC1D24, TBC1D3, TBC1D32, TBC1D4, TBC1D8B, TBC1D9B, TBCA, TBPL1, TBR1, TBXT, TCERG1, TCF3, TCF7L1, TCP11, TEC, TECTA, TENM2, TENT5A, TET1, TET2, TET3, TFAP4, TFB1M, TFDP1, TFDP2, TFG, TFPI, TFRC, TGFA, TGFBI, TGFBR1, THOC3, TIFA, TIMCC, TIMM22, TIPRL, TLCD1, TLE6, TLNRD1, TLX2, TM2D3, TM9SF2, TMC4, TMED9, TMEM101, TMEM102, TMEM144, TMEM145, TMEM14B, TMEM150A, TMEM158, TMEM165, TMEM179B, TMEM18, TMEM192, TMEM200B, TMEM214, TMEM218, TMEM242, TMEM248, TMEM250, TMEM39A, TMEM41A, TMEM45A, TMEM54, TMEM63C, TMEM64, TMEM65, TMEM74B, TNFRSF10D, TNFRSF11B, TNFRSF13B, TNIP1, TNIP2, TNRC18, TNS1, TOMM20, TOR3A, TP53I13, TPBGL, TPD52, TPI1, TPM4, TPST2, TRABD2A, TRAP1, TREM1, TRERF1, TRIM25, TRIM4, TRIM41, TRIM43B, TRIM8, TRIM9, TRIP11, TRIR, TRMT10B, TSEN2, TSKU, TSLIG3A, TSPAN16, TSPAN5, TTC21B, TTC33, TTI2, TTLL1, TTLL12, TUBA1B, TUFM, TULP3, TWSG1, TXLNA, TXN2, TXNDC15, TXNDC2, TXNL1, TXNRD1, UAP1, UBAC1, UBAP2, UBC, UBE2J2, UBE2R2, UBE2T, UBE2V2, UBE3C, UBP1, UBXN4, UFC1, UFSP2, UGCG, UGT8, ULK3, UNC119B, UNC13A, UNC13B, UNC13D, UNC5B, UPRT, USE1, USF2, USP28, USP34, USP42, USP48, USP6NL, UVSSA, UXS1, VAMP3, VAPA, VAPB, VAV2, VDAC1, VDAC2, VEGFA, VEGFB, VGF, VGLL4, VKORC1, VPS25, VPS37C, VSNL1, VWA3A, VWDE, WBP2, WDFY1, WDR26, WDR31, WDR36, WDR41, WDR45B, WDR82, WEE1, WNK1, WNT16, WNT2B, WNT6, WRNIP1, WSB1, WTAP, XPNPEP1, XPR1, XXYLT1, YEATS2, YJU2B, YPEL1, YWHAG, YWHAZ, YY1, ZBED8, ZBTB10, ZBTB12, ZBTB2, ZBTB40, ZBTB41, ZBTB43, ZBTB44, ZBTB7C, ZC3H10, ZC3H14, ZC3H18, ZC3H4, ZC3H6, ZC3HAV1L, ZC3HC1, ZCCHC4, ZCCHC8, ZDHHC17, ZFP36L1, ZFP42, ZFP62, ZFP90, ZIC2, ZKSCAN2, ZKSCAN8, ZNF106, ZNF114, ZNF12, ZNF160, ZNF18, ZNF184, ZNF23, ZNF248, ZNF25, ZNF268, ZNF292, ZNF311, ZNF318, ZNF335, ZNF33A, ZNF33B, ZNF354A, ZNF37A, ZNF395, ZNF397, ZNF469, ZNF511, ZNF544, ZNF562, ZNF574, ZNF584, ZNF598, ZNF614, ZNF624, ZNF648, ZNF653, ZNF706, ZNF764, ZNF770, ZNF782, ZNF789, ZNF827, ZNF852, ZSCAN20, ZSCAN25, ZSCAN9, ZXDC
